Gene lists read by software from the paper's tables and supplementary files (Rummagene). Names were converted to human gene symbols, whatever the organism studied; row order is not kept.

Genes (7): GAPDH SOX2 IL4 TUBB3 TNF GFAP IL10
Column: Table_1.DOCX-0-Genes
Caption: the SYBR Green reagent (Thermo Scientific, United States) using the rat primers listed in **Supplementary Table 1**  Click here for additional data file

Paper: PMC9039226
